Paper: PMC13531454
Gene lists read by software from the paper's tables and supplementary files (Rummagene). Names were converted to human gene symbols, whatever the organism studied; row order is not kept.

Column: v1.xml-Table_1-Gene_Symbol
Genes (13): ACTA2, AURKB, BAD, BCL2, CCNE1, CDK1, COL1A1, COL3A1, FN1, LOXL2, MYCN, PLK1, WT1

Column: v1.xml-Table_3-Target
Genes (9): BCL2, COL1A1, COL3A1, ELN, FN1, GAPDH, MYCN, PLK1, WT1
